Paper: PMC5517520 (part 3 of 64)
Source: Rummagene, which extracts columns of genes from supplementary tables. Genes are given as human symbols even where the study used another organism, and not in the table's order.

Column: 41598_2017_5960_MOESM4_ESM.xlsx-Supplementary_Table_4-Unnamed_151
Caption: kinase substrates from PhosphoSitePlus6, we generated high, medium and low stringency consensus motifs for 3**4**  Supplementary Table 4
Genes (7): RTL8C, CTTNBP2NL, CDKN1B, SF1, UHMK1, STMN1, PIMREG

Column: 41598_2017_5960_MOESM4_ESM.xlsx-Supplementary_Table_4-Unnamed_154
Caption: kinase substrates from PhosphoSitePlus6, we generated high, medium and low stringency consensus motifs for 3**4**  Supplementary Table 4
Genes (127): AMOTL1, UBXN2A, PPFIBP1, CEACAM7, PCNX3, PPM1K, PCNT, SPTBN5, AGFG2, BAG6, GLI3, NDRG2, PRKDC, OR8B4, TRIM25, MUC17, PTPRN2, SNX13, MGA, SIGLEC10, CDKN2AIP, TMTC4, CUL4B, TTC28, TFE3, DKKL1, DCAF1, FAM90A9, OR1L4, HEPACAM, SIN3B, TRIM58, GATB, AMOT, ZRANB2, MYOM1, LRRIQ1, LATS2, F5, FAM90A7, TENT4A, FAM90A22, INPP5J, TRIP12, OR10G6, TMEM268, KCNK7, DMGDH, KASH5, ORC3, CCL19, PHKA1, FAM90A23, SIRT7, NDRG1, CNTN5, EHBP1, FAM90A10, KIF23, OGDHL, WDR12, KIF1C, CDC42EP1, FAM90A8, FREM1, HMGCR, RTN2, FCRL6, OR5W2, PNN, APC, GAPVD1, ARL2BP, BSN, ANKS1A, CUL4A, AKAP6, FAM90A1, MEPE, AMOTL2, CCDC170, IRS1, RRP8, CARD11, BCLAF1, SORBS1, POU6F2, ADCY3, NOL8, SNCAIP, LATS1, B3GALNT1, SPRY2, STAG2, PSD2, RAF1, ROR2, TCEA2, YAP1, PRR14, ARPP21, SCLT1, PEX11B, COQ4, OR1L6, ATP11C, PDZD2, GPR25, ZNF217, AK9, GBP6, AJAP1, SURF4, DMXL2, FAM90A26, FAM90A14, RIMS1, ARMC2, TUT1, MEF2A, RIN3, SHISA6, WWTR1, ZBTB18, ZHX1, LPO, MIA3

Column: 41598_2017_5960_MOESM4_ESM.xlsx-Supplementary_Table_4-Unnamed_155
Caption: kinase substrates from PhosphoSitePlus6, we generated high, medium and low stringency consensus motifs for 3**4**  Supplementary Table 4
Genes (14): ZNF436, SNAI1, AMOT, YAP1, YWHAG, ABL1, YWHAH, AMOTL2, LATS2, WWTR1, KLF14, KIF23, CDKN1A, YWHAB

Column: 41598_2017_5960_MOESM4_ESM.xlsx-Supplementary_Table_4-Unnamed_159
Caption: kinase substrates from PhosphoSitePlus6, we generated high, medium and low stringency consensus motifs for 3**4**  Supplementary Table 4
Genes (13): SIK2, PAK2, SIK1, MARK4, BRSK1, PRKAA1, LOC102724428, STK11, NUAK1, BRSK2, PAK3, PRKAA2, PAK1

Column: 41598_2017_5960_MOESM4_ESM.xlsx-Supplementary_Table_4-Unnamed_161
Caption: kinase substrates from PhosphoSitePlus6, we generated high, medium and low stringency consensus motifs for 3**4**  Supplementary Table 4
Genes (5): STK10, EZR, MSN, PLK1, RDX

Column: 41598_2017_5960_MOESM4_ESM.xlsx-Supplementary_Table_4-Unnamed_163
Caption: kinase substrates from PhosphoSitePlus6, we generated high, medium and low stringency consensus motifs for 3**4**  Supplementary Table 4
Genes (8): TUBB2B, TUBB4A, TUBB, TUBB2A, TUBB3, TUBB6, TUBB4B, LRRK2

Column: 41598_2017_5960_MOESM4_ESM.xlsx-Supplementary_Table_4-Unnamed_167
Caption: kinase substrates from PhosphoSitePlus6, we generated high, medium and low stringency consensus motifs for 3**4**  Supplementary Table 4
Genes (170): COPG1, SLC10A5, IKZF4, FIGNL1, VAC14, LARP6, TMOD4, TRIP10, MAST1, ARRDC5, MTMR11, SLC24A1, EFCAB12, PCDHB14, MAPKAPK5, NRARP, ARRDC3, LIN54, ASNSD1, POU6F2, ZFP36L2, DST, DNHD1, HIF3A, ABCA12, PDCD11, AIP, DOCK7, HBE1, PSMD11, KCTD9, ITGB7, ANK2, DENND6A, CCDC40, TTC3, KALRN, GIPC2, GPRIN2, BORA, RPP30, MAST4, ITGA5, KCNA3, LMX1A, TP53, TBC1D9B, EGFL6, FAM117B, CACNA1C, C21orf58, KCNA4, KMT2C, PTGER1, GIPC1, MAP3K11, DNAJB6, OCSTAMP, WASHC2C, SKOR2, ZFHX3, DNAJB1, BAZ2A, NCAPG2, KCNA10, STXBP4, TTBK2, ARHGAP5, TMEM82, KCNA7, DSC2, SRCAP, POLM, PANK1, CASP2, NCAN, MAPK13, C2orf76, RYR3, BCL11A, UNC13D, S100A12, FEZ2, FIGNL2, BLTP2, HUNK, SLC22A31, ATRX, HIVEP2, RPS7, KCNA2, PLEKHG4, EGLN2, WHRN, IFT172, KCNA5, NUDT12, HACD4, PLA2G4A, DNAJC16, NSDHL, SLC75A1, ANKAR, LRRC38, KCNA6, SRRM1, TMEM37, PCDH15, COG1, EVPL, PEX6, CNOT12, KRT26, C2CD2L, ZNF594, HBG1, LARP4B, MPDZ, PYM1, PHLDB2, TMCO1, TNS3, TDRKH, GGT6, MYH9, COL22A1, AP5B1, CCDC62, DEFB129, TH, HNF1A, KCNA1, FUBP1, GSE1, ZNF558, E2F1, DOP1B, CPAMD8, NT5E, GLS, KIAA1549, AKAP9, PLXNB1, MACF1, FAM13C, ACTL8, PIEZO2, MYO5A, ZFP28, PPBP, CDKL5, KIRREL2, ANKRD36C, KIF14, MAP3K21, GOPC, AMTN, TJAP1, MAGEE1, WNK4, EGFL7, BRSK2, DNAJB4, TENM4, RHEB, HBG2, HFM1, TAS2R8, CROCC, TGM2

Column: 41598_2017_5960_MOESM4_ESM.xlsx-Supplementary_Table_4-Unnamed_168
Caption: kinase substrates from PhosphoSitePlus6, we generated high, medium and low stringency consensus motifs for 3**4**  Supplementary Table 4
Genes (6): DCX, URGCP, MAPT, MAP2, MAP4, MARK1

Column: 41598_2017_5960_MOESM4_ESM.xlsx-Supplementary_Table_4-Unnamed_169
Caption: kinase substrates from PhosphoSitePlus6, we generated high, medium and low stringency consensus motifs for 3**4**  Supplementary Table 4
Genes (14): CHD9, FRMD4A, ANKS4B, BRCA2, MARK2, SRRM4, MAPT, WDR76, HDAC4, ROBO4, CRTC2, HDAC7, SETD5, PER2

Column: 41598_2017_5960_MOESM4_ESM.xlsx-Supplementary_Table_4-Unnamed_170
Caption: kinase substrates from PhosphoSitePlus6, we generated high, medium and low stringency consensus motifs for 3**4**  Supplementary Table 4
Genes (5): CRTC2, PPP1R2, MITF, MARK3, CDC25C

Column: 41598_2017_5960_MOESM4_ESM.xlsx-Supplementary_Table_4-Unnamed_176
Caption: kinase substrates from PhosphoSitePlus6, we generated high, medium and low stringency consensus motifs for 3**4**  Supplementary Table 4
Genes (27): TLE2, HABP4, TTC16, PNCK, GJA1, MAP2K7, TNRC18, RGS9BP, SRCAP, FADD, PADI1, TMEM44, SYVN1, MAFA, MAP2K2, MAP3K1, MTCL1, PHLDB1, PHRF1, QSOX1, CACNA1S, ABCG4, STAT3, MAP2K1, EXT1, SRRM2, SYN3

Column: 41598_2017_5960_MOESM4_ESM.xlsx-Supplementary_Table_4-Unnamed_178
Caption: kinase substrates from PhosphoSitePlus6, we generated high, medium and low stringency consensus motifs for 3**4**  Supplementary Table 4
Genes (5): MAP2K3, MAP3K3, RIPK4, RCAN1, RCAN3

Column: 41598_2017_5960_MOESM4_ESM.xlsx-Supplementary_Table_4-Unnamed_179
Caption: kinase substrates from PhosphoSitePlus6, we generated high, medium and low stringency consensus motifs for 3**4**  Supplementary Table 4
Genes (5): MAPK14, MAP3K5, MAP3K6, MAPK10, MAPK8

Column: 41598_2017_5960_MOESM4_ESM.xlsx-Supplementary_Table_4-Unnamed_180
Caption: kinase substrates from PhosphoSitePlus6, we generated high, medium and low stringency consensus motifs for 3**4**  Supplementary Table 4
Genes (120): RPRD2, SACK1B, HSD17B12, CENPF, PARD3B, HIVEP3, MELK, EHD4, TRIP6, MEIKIN, AURKC, SWAP70, JAKMIP1, E2F8, SYNPO2L, SMTN, SUPT16H, NRL, USP8, MAP2, SPATA31E1, SMAD2, GABRP, SPINDOC, FANCL, TRIB2, CREBBP, UNC79, DNAH14, COG3, RNF157, ACOT11, INCENP, AUP1, ZNF207, ZNF750, NHS, TRAPPC8, CCDC88C, SRGAP1, PROCA1, SOWAHD, SIN3B, MIEF2, SRCAP, NKX3-2, TMEM43, PITPNC1, FOCAD, CRYL1, ERCC6L2, ANKRD34A, ANKS1A, PKP4, TBX15, SMC1A, UGGT2, BCL9L, VCAN, CDH23, SERINC1, LYPD5, CHAMP1, MYH7B, NPIPB6, CPAP, ALDH16A1, HECTD1, DHX9, PHOX2B, NCOR2, SALL2, KNTC1, MICALL1, TBC1D10B, RALGAPB, HERC1, MALT1, SNAI1, DNAH10, ATF6B, MAP6, ENSA, PTPRJ, SATB1, IGSF9B, TMPRSS5, PROB1, COL5A3, FGD6, STAM2, KDM2A, GATA6, MAP7D3, RGS7, PCGF2, RERE, NUP153, CACYBP, MTR, BTLA, UBR5, MASP2, SERPINA11, MUC19, NECAB3, PSD4, SOWAHA, SYNE2, FBXO17, CRISPLD2, PRKX, KANK2, SATB2, UTP11, CEP152, CYP2C9, NPIPA1, ARHGAP32, PKN1

Column: 41598_2017_5960_MOESM4_ESM.xlsx-Supplementary_Table_4-Unnamed_182
Caption: kinase substrates from PhosphoSitePlus6, we generated high, medium and low stringency consensus motifs for 3**4**  Supplementary Table 4
Genes (7): FUNDC1, GAB1, GAB2, ADCY5, PTEN, SHC1, MET

Column: 41598_2017_5960_MOESM4_ESM.xlsx-Supplementary_Table_4-Unnamed_185
Caption: kinase substrates from PhosphoSitePlus6, we generated high, medium and low stringency consensus motifs for 3**4**  Supplementary Table 4
Genes (7): MAP2K6, MAPK13, MAPK12, MAPK14, PAK5, HSF4, PAK6

Column: 41598_2017_5960_MOESM4_ESM.xlsx-Supplementary_Table_4-Unnamed_186
Caption: kinase substrates from PhosphoSitePlus6, we generated high, medium and low stringency consensus motifs for 3**4**  Supplementary Table 4
Genes (5): FADD, MAPK8, MAP2K7, MAPK10, MAPK9

Column: 41598_2017_5960_MOESM4_ESM.xlsx-Supplementary_Table_4-Unnamed_188
Caption: kinase substrates from PhosphoSitePlus6, we generated high, medium and low stringency consensus motifs for 3**4**  Supplementary Table 4
Genes (8): PRKAA2, KIF2A, PRKAA1, MAP2K3, MAP2K4, PIN1, MAP2K6, MAP3K11

Column: 41598_2017_5960_MOESM4_ESM.xlsx-Supplementary_Table_4-Unnamed_189
Caption: kinase substrates from PhosphoSitePlus6, we generated high, medium and low stringency consensus motifs for 3**4**  Supplementary Table 4
Genes (130): SFPQ, TCF20, MPND, GOLGA7B, SRSF1, DSP, ZC3H18, LRFN2, FAM174B, CYS1, MAP3K5, PHLPP2, DYRK1A, ZRANB2, NAF1, ROBO3, FXR1, GIGYF1, TRA2A, BAHCC1, PPP1R13L, HNRNPA3, PPRC1, HEG1, ZRSR2, PLA2G4A, LRIG3, CCDC185, SNPH, SREBF2, ALK, DDX46, CEBPB, SRRM1, PRP4K, SRSF4, RBM15B, CNOT3, BHLHE22, MLLT3, SRSF6, MEX3B, PITPNM2, KRT76, DACH1, OLFM4, EDC4, SRSF7, HDGFL2, KRT2, EFNB3, SRRM4, INPP5J, DMKN, SRSF5, ARL6IP4, BRWD3, STXBP5L, CLASRP, KRT5, HOXD9, RFX1, RNPS1, REXO2, GIGYF2, SPRY2, PLEC, KCNMA1, NFE2L1, E2F4, NAP1L3, PNN, SRRM2, PTGDR2, HNRNPA1L2, DNAJB6, EHBP1L1, MAP4K4, KRT9, CHN2, TNRC18, MLLT6, RTKN, MBTPS2, RBMX, CHERP, TRA2B, ZNF865, EGR1, CCNL1, CFAP97, KRT1, KRT6B, BCLAF1, AFF3, CASR, CHD9, MKNK1, NKTR, POU4F2, PNISR, TSC1, SRSF2, THRAP3, ATN1, SNAPC4, SETD1A, RANBP10, ACIN1, HNRNPA1, ZFC3H1, EPHB6, NR1D1, RLIM, PNPLA8, SOX11, ZDHHC18, GPR161, HNRNPA0, ZBTB4, SALL1, SCAF1, DDX17, ZC3H4, CXXC5, RSRP1, KCNN2, MEIOSIN, KRT14, EIF4E

Column: 41598_2017_5960_MOESM4_ESM.xlsx-Supplementary_Table_4-Unnamed_190
Caption: kinase substrates from PhosphoSitePlus6, we generated high, medium and low stringency consensus motifs for 3**4**  Supplementary Table 4
Genes (9): EIF4E, ZRSR2, GIGYF2, PLEC, SFPQ, CASR, MKNK2, SPRY2, CCNL1

Column: 41598_2017_5960_MOESM4_ESM.xlsx-Supplementary_Table_4-Unnamed_191
Caption: kinase substrates from PhosphoSitePlus6, we generated high, medium and low stringency consensus motifs for 3**4**  Supplementary Table 4
Genes (8): VIM, MAP2K1, MOS, ENHO, NME3, PLEKHG1, FCHO1, MAP2K2

Column: 41598_2017_5960_MOESM4_ESM.xlsx-Supplementary_Table_4-Unnamed_193
Caption: kinase substrates from PhosphoSitePlus6, we generated high, medium and low stringency consensus motifs for 3**4**  Supplementary Table 4
Genes (5): CDC42BPB, CDC42BPA, MYL12A, MYL12B, MYL9

Column: 41598_2017_5960_MOESM4_ESM.xlsx-Supplementary_Table_4-Unnamed_194
Caption: kinase substrates from PhosphoSitePlus6, we generated high, medium and low stringency consensus motifs for 3**4**  Supplementary Table 4
Genes (10): H3-3A, H3C15, H3-5, H3-7, RELA, H3-4, CREB1, H3C1, RPS6KA5, ATF1

Column: 41598_2017_5960_MOESM4_ESM.xlsx-Supplementary_Table_4-Unnamed_195
Caption: kinase substrates from PhosphoSitePlus6, we generated high, medium and low stringency consensus motifs for 3**4**  Supplementary Table 4
Genes (9): H3-7, H3C1, RELA, H3C15, H3-3A, RPS6KA4, H3-5, CREB1, H3-4

Column: 41598_2017_5960_MOESM4_ESM.xlsx-Supplementary_Table_4-Unnamed_196
Caption: kinase substrates from PhosphoSitePlus6, we generated high, medium and low stringency consensus motifs for 3**4**  Supplementary Table 4
Genes (82): TNRC6B, TSC2, FOXP3, CHD7, KCNH1, MTPN, TRAF3, MAPK8IP2, MYRIP, RASL11A, SHANK1, MAP3K10, CPD, DAO, SMO, TUBGCP3, KLF2, MST1, STK3, DCHS1, MICAL3, KCNJ8, NYX, ABL2, CACHD1, GPATCH8, ACADS, MAN1A1, GALNT18, COL14A1, FOXJ3, FOXO1, FOXO3, LYL1, CUX1, STK4, ADGRF3, SNRNP200, NKX1-1, PPP1R3F, IRF3, DLEC1, EXOC3, ARB2A, PPP1R9A, ADRA1A, IDUA, HELQ, SLC6A6, NBEAL1, ACSL6, RIPOR2, MICAL2, KCNAB3, AKAP12, HIVEP1, FOXO6, RCOR2, ATN1, SPATA22, KCNQ2, MTSS2, CACNA1H, CELA1, ITGA9, NDUFC1, HPS6, BBC3, INTS5, GPR156, FOXN4, SYNE1, PCDH10, FOXN1, NCOA6, MAP3K9, ALMS1, ASXL3, EPN2, LRRC30, GRAMD1C, FOXO4

Column: 41598_2017_5960_MOESM4_ESM.xlsx-Supplementary_Table_4-Unnamed_197
Caption: kinase substrates from PhosphoSitePlus6, we generated high, medium and low stringency consensus motifs for 3**4**  Supplementary Table 4
Genes (36): FSCN1, PIEZO2, XIRP2, TNK1, RUBCN, NAV2, TNS1, DLG2, TC2N, SNCAIP, SRBD1, GPR151, PODNL1, TUBG2, SMAP1, ELOA, CLSPN, THOC3, MEIOSIN, C5AR1, STK4, ABCA2, BICRA, STK3, TUBG1, TPCN2, PCIF1, YAP1, MOB1A, PROM1, C18orf63, OSBP2, PPARGC1A, PTPRR, TONSL, MOB1B

Column: 41598_2017_5960_MOESM4_ESM.xlsx-Supplementary_Table_4-Unnamed_198; 41598_2017_5960_MOESM3_ESM.xlsx-Supplementary_Table_3-Unnamed_202
Caption: kinase substrates from PhosphoSitePlus6, we generated high, medium and low stringency consensus motifs for 3**4**  Supplementary Table 4
Genes (8): STK38L, STK26, STK25, STK38, PPP1R14C, RHOA, STK24, RHOC

Column: 41598_2017_5960_MOESM4_ESM.xlsx-Supplementary_Table_4-Unnamed_199
Caption: kinase substrates from PhosphoSitePlus6, we generated high, medium and low stringency consensus motifs for 3**4**  Supplementary Table 4
Genes (7): MARCKS, TRAF6, PPP1R14C, MSN, STK26, EZR, PDCD10

Column: 41598_2017_5960_MOESM4_ESM.xlsx-Supplementary_Table_4-Unnamed_200
Caption: kinase substrates from PhosphoSitePlus6, we generated high, medium and low stringency consensus motifs for 3**4**  Supplementary Table 4
Genes (55): DRD4, ARHGAP20, BICD2, KMT2B, CCDC141, TRIM33, KRTAP4-16, BTBD1, RNF225, SHANK1, TEX44, EN1, ZFP36, WWC1, ZFHX4, NCCRP1, PKN3, PPP2R3A, SNX19, DUSP8, ZBTB2, TOMM40, PXK, PRPF40B, MTOR, CHRNA3, PRDM2, GP1BA, CEBPB, ZMYND15, NES, GRB10, CORO7, TNKS, EVA1B, RAB11FIP1, COL18A1, SLC10A4, OXER1, KLHL1, KMT2D, DDIT4, GPHN, FOXC1, SCAF1, COL4A1, JMY, ESPN, SYNPO2L, PIAS3, PPP1R37, PDE4DIP, TMEM245, SHANK3, ARHGAP44

Column: 41598_2017_5960_MOESM4_ESM.xlsx-Supplementary_Table_4-Unnamed_204
Caption: kinase substrates from PhosphoSitePlus6, we generated high, medium and low stringency consensus motifs for 3**4**  Supplementary Table 4
Genes (52): ACIN1, KCNH2, PDE11A, KAT6B, RAB3IP, PNLIPRP2, TTC14, NRP2, MAP3K1, ADRA2C, PPP1R12A, MTOR, PNLIPRP3, RPS6KB1, STK38L, GRM6, HDAC9, PNN, PI4KB, AUTS2, FAM117A, RUSC2, HASPIN, KIF23, ZNF878, RGL2, SRRM4, TBC1D1, ARL6IP4, YAP1, RSRC1, WWTR1, FRYL, MAP3K21, SLAIN1, STK38, ERC1, SEC23B, ZRANB2, RNF212B, LIMCH1, EMSY, COL17A1, ARHGAP40, OR6V1, C2CD2L, NEFL, ITGAX, AAK1, FBXL8, SPIDR, SPDYA

Column: 41598_2017_5960_MOESM4_ESM.xlsx-Supplementary_Table_4-Unnamed_205
Caption: kinase substrates from PhosphoSitePlus6, we generated high, medium and low stringency consensus motifs for 3**4**  Supplementary Table 4
Genes (4): STK38L, YAP1, RAB3IP, NUAK1

Column: 41598_2017_5960_MOESM4_ESM.xlsx-Supplementary_Table_4-Unnamed_206
Caption: kinase substrates from PhosphoSitePlus6, we generated high, medium and low stringency consensus motifs for 3**4**  Supplementary Table 4
Genes (28): UPF3A, GLB1L2, MOGS, FAT4, TNPO1, ZNF326, PRAG1, COL6A3, MYO18B, G2E3, NSD1, TNPO2, WWTR1, SYNE2, CBARP, FOXH1, VDAC1, NEK1, NAV3, WFDC1, PPL, GUK1, DAGLB, SRSF2, TSSC4, AP1G1, NDC80, VHL

Column: 41598_2017_5960_MOESM4_ESM.xlsx-Supplementary_Table_4-Unnamed_209
Caption: kinase substrates from PhosphoSitePlus6, we generated high, medium and low stringency consensus motifs for 3**4**  Supplementary Table 4
Genes (59): FCRL1, HNRNPH2, FPR2, RNF25, RPS6KB1, STAT3, RBL2, DDR2, RBBP8, CARNS1, GIGYF2, NAGS, HSPA1B, CDK7, TUSC1, HSPA1A, IPO9, KDM5D, SREK1, SOX13, RPS6KB2, CNTN4, FBRS, BTBD18, SELENON, RNF20, FAM53A, HIVEP1, APC2, CHMP2A, CUL9, INHBA, PUM2, FN1, ZFHX4, HNRNPH1, INTS12, DMD, KIF21B, ATP1A4, ABL1, LRRC66, SMYD4, ATF7IP, SGK1, NUTM2A, NUTM2D, GRIN1, NFE2L3, ZNHIT3, MAML2, POU6F1, NUP98, TSC22D1, LMAN1L, CRTC3, NEK6, DDR1, PTPN22

Column: 41598_2017_5960_MOESM4_ESM.xlsx-Supplementary_Table_4-Unnamed_211
Caption: kinase substrates from PhosphoSitePlus6, we generated high, medium and low stringency consensus motifs for 3**4**  Supplementary Table 4
Genes (63): SLFN14, TBC1D1, LAMC3, IKBKB, CHAMP1, RDX, AFAP1L2, SYNGAP1, MARF1, EZR, NRXN2, DGKD, NUP153, ATRX, SPTA1, STK11IP, TMEM245, PLEK, ITGAL, GTF3C1, ACTR2, MED12, HERC2, DOCK3, MUC16, EIF4G1, KIF26A, ROBO4, CREM, PPP2R2C, RBM26, SNAP91, SLC17A2, CREB1, KIF23, P4HB, TMEM131, CD300E, EFCAB14, TRPM6, GOLGA4, NFKBIA, GCNA, CACNB2, TOP2B, PSD2, MSN, NUDT13, ZBTB21, DHX8, SPAG5, SYNM, NFKB2, RLF, CHUK, NKTR, CHD3, KCNK5, KIF7, PLEC, FRMD4B, PDPN, MTG1

Column: 41598_2017_5960_MOESM4_ESM.xlsx-Supplementary_Table_4-Unnamed_212
Caption: kinase substrates from PhosphoSitePlus6, we generated high, medium and low stringency consensus motifs for 3**4**  Supplementary Table 4
Genes (8): SMAD4, LEF1, TCF7L2, NLK, CASKIN1, FOXO1, STAT3, RPTOR

Column: 41598_2017_5960_MOESM4_ESM.xlsx-Supplementary_Table_4-Unnamed_213
Caption: kinase substrates from PhosphoSitePlus6, we generated high, medium and low stringency consensus motifs for 3**4**  Supplementary Table 4
Genes (9): KIR3DL1, KIR3DL2, SHQ1, ACLY, KIR3DS1, KSR1, SNX16, NME1, OLIG3

Column: 41598_2017_5960_MOESM4_ESM.xlsx-Supplementary_Table_4-Unnamed_216
Caption: kinase substrates from PhosphoSitePlus6, we generated high, medium and low stringency consensus motifs for 3**4**  Supplementary Table 4
Genes (6): TP53, CPAMD8, NUAK1, CASP6, PPP1R12A, LATS1

Column: 41598_2017_5960_MOESM4_ESM.xlsx-Supplementary_Table_4-Unnamed_217
Caption: kinase substrates from PhosphoSitePlus6, we generated high, medium and low stringency consensus motifs for 3**4**  Supplementary Table 4
Genes (14): MON1A, SLC12A3, N4BP1, SLC12A2, EVI5, PAK1, OSR1, SDK1, SLC12A1, PAK3, GAS2L2, SENP1, SYCP3, TDRD12

Column: 41598_2017_5960_MOESM4_ESM.xlsx-Supplementary_Table_4-Unnamed_218
Caption: kinase substrates from PhosphoSitePlus6, we generated high, medium and low stringency consensus motifs for 3**4**  Supplementary Table 4
Genes (80): FAM90A7, COL11A1, SLC2A4RG, TBX15, CDK2AP2, KCNH3, VCPIP1, ASIC3, FAM90A14, EN1, FAM90A26, FAM90A9, ZNF687, CTTNBP2NL, LMNB1, WIPF3, KIF21A, MUC12, GBF1, SMPD3, PRR36, IRS2, CCDC88C, NUMBL, RIPK3, PKDCC, NPAS1, PPP4R3A, CENPV, WDR33, TTBK1, MUC6, FAM90A10, PKN3, ACBD3, ARHGEF40, POLR2A, RELB, SSC5D, COL4A1, FOXS1, BICD2, LRRC14, PHACTR3, CHRNA2, C1orf50, BSN, ZBTB7B, BRSK2, FAM90A1, ZBTB32, PPP2R5B, WNK4, NCOR2, SCAF1, FAM90A8, AMOT, SLCO4A1, SRCAP, SPATC1, FOXA3, BRAF, LAMP1, TEX14, VWA5B2, FAM170B, FAM149B1, WIPF1, PPFIA4, NR4A3, PPP1R37, TNKS, VAX2, TCF23, KMT2D, BTBD1, FAM90A23, THBD, KLF2, NEURL1B

Column: 41598_2017_5960_MOESM4_ESM.xlsx-Supplementary_Table_4-Unnamed_219
Caption: kinase substrates from PhosphoSitePlus6, we generated high, medium and low stringency consensus motifs for 3**4**  Supplementary Table 4
Genes (7): TNKS, E2F1, KMT2A, MSH4, MAPK11, ZC3H3, KCNH2

Column: 41598_2017_5960_MOESM4_ESM.xlsx-Supplementary_Table_4-Unnamed_220
Caption: kinase substrates from PhosphoSitePlus6, we generated high, medium and low stringency consensus motifs for 3**4**  Supplementary Table 4
Genes (15): DDIT4, RARA, KMT2A, CORO7, CHAF1A, CARMIL3, PCARE, ATXN7, GTF2IRD1, KLHL1, PXK, SQSTM1, PRDM2, BIN2, STMN1

Column: 41598_2017_5960_MOESM4_ESM.xlsx-Supplementary_Table_4-Unnamed_221
Caption: kinase substrates from PhosphoSitePlus6, we generated high, medium and low stringency consensus motifs for 3**4**  Supplementary Table 4
Genes (141): ASCL2, POM121, MMP25, KCTD2, SLC35G4, ZBTB32, MEF2A, CD248, FUT3, ZSCAN18, RPA4, SYMPK, MUC5B, SNTA1, CC2D1A, GATAD1, MAGEA8, ZFHX2, SLC49A3, MUC2, TCF3, BNC1, PPFIA3, DLG1, SNAI1, NPAS1, KIF5B, MCM2, EP300, SLC35G6, MAP1A, ITPKB, DNAH14, SLC6A7, TSC22D2, POU2F1, PKD1L1, QRICH1, RGL3, MAST1, SLC7A4, SMTNL2, ADNP2, SLC35G3, SMTN, HTRA2, ARNT2, REPS2, SEZ6L2, SP2, SHANK1, ARAF, ATOSB, FAM149B1, MAP3K10, TNRC18, FEZF1, CTNNB1, SYN1, REXO1, PDCD1, SLC7A10, MAST4, MUC5AC, WIPF3, PODXL, MUC7, SLC35G5, AHCTF1, SBNO2, PLXNB1, DCLK2, GPR162, PHF2, SULT2B1, KRABD3, DGKK, TBC1D25, TAF6, SNAP91, GRIN2D, MSC, RIPOR1, HNRNPUL1, ZNF469, PTPN3, TNKS, HHIPL1, CNKSR1, CDAN1, SSTR1, FAM114A1, CNOT12, PCDH15, SPON2, AGBL5, SREBF1, OGFR, CREBBP, SH3BP5, RERE, PXK, EPB41L4B, DLG4, JPH3, SEBOX, NPAP1, MAPT, TTC31, CSPG4, MIDN, GBF1, ARID3C, PPP1R26, BCL2L2, DUSP7, PGAP6, PDHX, PHC2, SH2B3, CGREF1, TENT4A, ATF6B, POM121C, CIROZ, CHD4, PER3, BSN, CTTNBP2NL, CENPV, SH3BP1, AKT1S1, HOXA3, KMT2B, ZNF83, RELL1, ZFHX3, DIP2C, CCND3, SHANK2, MAST3

Column: 41598_2017_5960_MOESM4_ESM.xlsx-Supplementary_Table_4-Unnamed_222
Caption: kinase substrates from PhosphoSitePlus6, we generated high, medium and low stringency consensus motifs for 3**4**  Supplementary Table 4
Genes (10): ZC3H18, SCAF1, PTGDR2, CLK2, NKAPL, RBM15B, FBXO43, KCNN2, CHERP, PNN

Column: 41598_2017_5960_MOESM4_ESM.xlsx-Supplementary_Table_4-Unnamed_223
Caption: kinase substrates from PhosphoSitePlus6, we generated high, medium and low stringency consensus motifs for 3**4**  Supplementary Table 4
Genes (8): TMEM70, RICTOR, KRT18, NKAPL, HSPB1, GSK3B, EEF2K, RPS6

Column: 41598_2017_5960_MOESM4_ESM.xlsx-Supplementary_Table_4-Unnamed_224
Caption: kinase substrates from PhosphoSitePlus6, we generated high, medium and low stringency consensus motifs for 3**4**  Supplementary Table 4
Genes (11): PNN, SRRM2, CASKIN2, CELSR1, RNPS1, CLASRP, HMX2, ZC3H18, NKX1-1, REM1, NFATC4

Column: 41598_2017_5960_MOESM4_ESM.xlsx-Supplementary_Table_4-Unnamed_225
Caption: kinase substrates from PhosphoSitePlus6, we generated high, medium and low stringency consensus motifs for 3**4**  Supplementary Table 4
Genes (15): ENDOD1, PGR, TICAM1, MYL11, ADGRA3, ZC3H18, NOTCH4, LRRK1, FOXD1, MTX1, CRACD, DNAH11, EMD, SHF, PAK1

Column: 41598_2017_5960_MOESM4_ESM.xlsx-Supplementary_Table_4-Unnamed_226
Caption: kinase substrates from PhosphoSitePlus6, we generated high, medium and low stringency consensus motifs for 3**4**  Supplementary Table 4
Genes (6): BRWD1, PAK2, SLC12A2, CAND1, MLXIPL, TP53BP1

Column: 41598_2017_5960_MOESM4_ESM.xlsx-Supplementary_Table_4-Unnamed_227
Caption: kinase substrates from PhosphoSitePlus6, we generated high, medium and low stringency consensus motifs for 3**4**  Supplementary Table 4
Genes (6): GRIA1, CALD1, TOP3A, DESI1, MAP2K1, PAK3

Column: 41598_2017_5960_MOESM4_ESM.xlsx-Supplementary_Table_4-Unnamed_228
Caption: kinase substrates from PhosphoSitePlus6, we generated high, medium and low stringency consensus motifs for 3**4**  Supplementary Table 4
Genes (28): SPATA31E1, KDM5B, MYL12A, YEATS2, SOWAHB, SRSF4, LIMK1, ANK3, ABCA12, TESC, SYNE1, STMN2, MYL9, ITGB5, ESR1, SFSWAP, PAK4, RAN, TRIM26, PAK5, ZC3HAV1, ABCB5, H1-4, CDV3, PAK6, CTNNB1, MYL12B, ARHGEF2

Column: 41598_2017_5960_MOESM4_ESM.xlsx-Supplementary_Table_4-Unnamed_230
Caption: kinase substrates from PhosphoSitePlus6, we generated high, medium and low stringency consensus motifs for 3**4**  Supplementary Table 4
Genes (7): PGR, NR3C1, LIMK1, PACSIN1, PAK6, MDM2, AR

Column: 41598_2017_5960_MOESM4_ESM.xlsx-Supplementary_Table_4-Unnamed_231
Caption: kinase substrates from PhosphoSitePlus6, we generated high, medium and low stringency consensus motifs for 3**4**  Supplementary Table 4
Genes (5): GYS1, PDX1, PASK, EEF1A2, EEF1A1

Column: 41598_2017_5960_MOESM4_ESM.xlsx-Supplementary_Table_4-Unnamed_232
Caption: kinase substrates from PhosphoSitePlus6, we generated high, medium and low stringency consensus motifs for 3**4**  Supplementary Table 4
Genes (11): GPSM2, H3-3A, JUN, JUND, H3C15, PBK, H3-7, H3C1, PRDX1, H3-4, H3-5

Column: 41598_2017_5960_MOESM4_ESM.xlsx-Supplementary_Table_4-Unnamed_234
Caption: kinase substrates from PhosphoSitePlus6, we generated high, medium and low stringency consensus motifs for 3**4**  Supplementary Table 4
Genes (13): ZDBF2, ABCE1, ANKRD11, PRMT1, THOC5, CCDC14, TOP2B, TNK2, PSMC1, PDGFRB, GALNT7, LYST, POLR1E

Column: 41598_2017_5960_MOESM4_ESM.xlsx-Supplementary_Table_4-Unnamed_239
Caption: kinase substrates from PhosphoSitePlus6, we generated high, medium and low stringency consensus motifs for 3**4**  Supplementary Table 4
Genes (9): SGK1, SGK3, PRKCI, SGK2, PKN1, PDK1, PKN2, PRKCZ, AKT2

Column: 41598_2017_5960_MOESM4_ESM.xlsx-Supplementary_Table_4-Unnamed_243
Caption: kinase substrates from PhosphoSitePlus6, we generated high, medium and low stringency consensus motifs for 3**4**  Supplementary Table 4
Genes (37): FLOT1, ELAPOR2, SRPRA, PSMG1, RIF1, STMN3, TCEA2, NRGN, FBXO6, MYH14, TNNT3, ATP9A, PHKG1, SOX1, AFM, WDR72, PHKA1, STMN2, CCSAP, TALDO1, EPS8, PYGB, ITGA10, PLIN2, PYGL, MAPT, FRAS1, PYGM, GRSF1, ANK3, KRT1, CCDC86, ANKRD52, CRAMP1, PLK5, GAP43, METTL25B

Column: 41598_2017_5960_MOESM4_ESM.xlsx-Supplementary_Table_4-Unnamed_245
Caption: kinase substrates from PhosphoSitePlus6, we generated high, medium and low stringency consensus motifs for 3**4**  Supplementary Table 4
Genes (6): RPS6KB1, TPM1, PIK3CA, PIK3R1, RPS6KB2, TPM3

Column: 41598_2017_5960_MOESM4_ESM.xlsx-Supplementary_Table_4-Unnamed_248
Caption: kinase substrates from PhosphoSitePlus6, we generated high, medium and low stringency consensus motifs for 3**4**  Supplementary Table 4
Genes (26): GMPPB, PARD3B, MYO15A, SRRM2, PIM1, DCLK2, KMT2A, ATP8B2, CBX2, CARMIL1, MAPK8IP2, RPS6KA2, RBM44, FOCAD, ZFC3H1, CXCR4, EIF4ENIF1, SH3PXD2A, SRRM1, ILDR1, ZSWIM8, PNN, U2SURP, ZCCHC10, BCR, WNK4

Column: 41598_2017_5960_MOESM4_ESM.xlsx-Supplementary_Table_4-Unnamed_249
Caption: kinase substrates from PhosphoSitePlus6, we generated high, medium and low stringency consensus motifs for 3**4**  Supplementary Table 4
Genes (65): BCOR, PDE10A, ARHGEF1, TMEM200C, HLX, POU2AF1, GRIK4, SLC39A7, BMP6, EPPK1, CWF19L1, MUC19, STARD8, ACAP1, CDKN1A, H2AJ, DOK6, ASH2L, ZP2, EEFSEC, SPTBN2, EPN2, H2AX, H2AB1, MCC, MED12L, SERPINF2, CECR2, H2AC1, ATP8B4, IRS1, H2AC20, MYRIP, CLIC6, PKM, LAMB4, LONRF3, TBX3, RAB11FIP3, NUB1, USP2, TNRC6B, H2AC21, MYO9A, GSE1, TMEM184A, HNRNPUL2, PIM2, HEATR9, HERC1, N4BP2, SYNE1, H2AB2, EIF4B, BAD, H2AC25, TTN, TRPM4, CD46, H2AC18, H2AC6, ELOF1, ARAP3, CGN, TRA2A

Column: 41598_2017_5960_MOESM4_ESM.xlsx-Supplementary_Table_4-Unnamed_250
Caption: kinase substrates from PhosphoSitePlus6, we generated high, medium and low stringency consensus motifs for 3**4**  Supplementary Table 4
Genes (9): RNF10, PJA1, BAD, TMEM151B, PIM3, CCSER1, IRS1, TWIST1, IRS2

Column: 41598_2017_5960_MOESM4_ESM.xlsx-Supplementary_Table_4-Unnamed_251
Caption: kinase substrates from PhosphoSitePlus6, we generated high, medium and low stringency consensus motifs for 3**4**  Supplementary Table 4
Genes (7): RPS27A, UBB, UBC, PRKN, UBA52, PINK1, RHOT1

Column: 41598_2017_5960_MOESM4_ESM.xlsx-Supplementary_Table_4-Unnamed_252
Caption: kinase substrates from PhosphoSitePlus6, we generated high, medium and low stringency consensus motifs for 3**4**  Supplementary Table 4
Genes (45): CLASRP, ZMAT5, ZC3H18, OTOF, SETD2, ZMYM4, GPR179, NPAS3, HMX2, SHROOM1, DNTTIP2, NRG2, CCPG1, RPS6KA2, BSN, OLFM4, HLCS, PBRM1, SRRM3, GARIN5B, KDM4A, SRSF7, BRWD3, GPR153, PRKACA, PPM1B, KISS1, NKAPL, LYPD1, ACIN1, SRRM2, FOXO4, ARL6IP4, STK32C, NFATC4, EPG5, ATRX, NADK, PNN, SPATA31G1, TTC14, CTNNA3, MAPRE2, TRIP12, AGAP2

Column: 41598_2017_5960_MOESM4_ESM.xlsx-Supplementary_Table_4-Unnamed_254
Caption: kinase substrates from PhosphoSitePlus6, we generated high, medium and low stringency consensus motifs for 3**4**  Supplementary Table 4
Genes (91): OLFM4, PRKCA, OLIG2, NBPF1, ATN1, ACIN1, SRSF1, P2RY1, CLASRP, SRSF6, PRDM2, KLHL1, SRRM5, RSRP1, KCNMA1, CHERP, SRSF8, NFE2L1, PPRC1, PITPNM2, LBR, SHE, SRRM1, EDC4, RAI1, TNRC18, BICRA, LIMA1, SETD1A, RSRC1, CHD8, ZRSR2, CHD9, DDX46, BHLHE22, DDX23, HSPB7, MBTPS2, ARL6IP4, MEIOSIN, SRRM2, ZRANB2, RLIM, JARID2, NKX6-1, ZSWIM8, CCNT2, DACH1, RANBP10, POU6F2, SCAF4, FAM193B, SRRM4, PPIG, ZNF865, SREK1, TRA2B, PNN, LZTS2, CIRSR, DGKZ, TMCC2, LUC7L, ATXN7L1, HEG1, SRSF5, MLLT3, TMEM40, KMT2A, SCAF1, THRAP3, FCHO2, CCNL2, GJA1, NSD2, CYS1, ZBTB4, NR1D1, ZC3H3, SRSF2, RNPS1, NAF1, SERTAD4, PNISR, MEX3B, BCLAF1, SH2B2, KLF4, PRSS35, SON, SRSF4

Column: 41598_2017_5960_MOESM4_ESM.xlsx-Supplementary_Table_4-Unnamed_255
Caption: kinase substrates from PhosphoSitePlus6, we generated high, medium and low stringency consensus motifs for 3**4**  Supplementary Table 4
Genes (168): PRKCB, DDX23, NRG2, SETD1A, VAV2, CFAP97, SREK1, SRSF11, SRSF1, HEG1, SRSF7, OTX1, NKAP, DST, SOX11, ZNF703, NPAS1, CLSPN, NIPBL, CHD8, TMEM40, SRSF2, ARID4B, SRSF5, CLMP, CDK11A, ANKRD36C, FAM193B, TNKS, SRRM4, ZC3H4, SNAPC4, E2F4, PRDM2, SP8, NAV2, ZC3H18, ITSN2, NKTR, CTDP1, DDX3X, CBX2, CIRSR, CHD9, RPS6KB2, PRICKLE2, NKX6-1, KLF12, NBPF1, SON, HSPB7, CHERP, POU6F2, PATJ, DACH1, TP53I13, GBF1, SRSF6, USP31, INPP4B, SCN3A, JCAD, SERTAD4, GOLGA7B, ARHGAP33, CDK11B, AFF3, WDR87, RSF1, OLIG1, EDC4, KCNMA1, MUC16, MAGEL2, PTGDR2, ZCCHC10, ATXN7, TOPORS, NRDE2, AFF4, MBD6, KLF4, KMT2A, NET1, RHOBTB2, ANKRD36, PHRF1, TMPRSS13, SYN2, ZRANB2, KLHL1, WNK3, MYO15A, MBTPS2, MEIOSIN, CLASRP, RANBP10, SHE, PCIF1, SRSF4, SRSF3, MEX3B, CACTIN, OLFM4, CASP8AP2, ATRX, BLM, SH2B1, CCNT2, NAF1, GJA3, MEX3A, LZTS3, RSRP1, TMCC2, RLIM, NAP1L3, ANKRD11, SBF2, SCN9A, MN1, MACF1, PPRC1, RNPS1, ASPH, GTF2IRD1, SH3PXD2A, FBLL1, NOP56, FCHO2, ZBTB4, NEK4, GTF2E2, ACIN1, DSP, ZFC3H1, PNISR, MDFI, ZC3H6, CCSER2, HIRIP3, PNMA8A, LUC7L2, ZNF865, PHIP, GJA10, HIVEP2, BHLHE22, ZRSR2, HRNR, ARL6IP4, SRRM2, SRSF8, C7, KCNK5, ATXN7L1, SOX4, SRRM1, NFE2L1, LUC7L, ZC3H3, PNN, TNRC18, THRAP3, MLLT3, RSRC1, SCN1A, CHD4
